Paper: PMC2795921
Source: Rummagene, which extracts columns of genes from supplementary tables. Genes are given as human symbols even where the study used another organism, and not in the table's order.

Column: 1753-6561-3-S7-S24.nxml--Unnamed_3
Caption: also found to be significant. The significant untyped SNPs that are not located within **2**  A list of significant untyped SNPs. The significant untyped SNPs that are not located with 2 Mb of any significant typed SNPGeneSCAMP5PPCDCMGAT5KLF7PLEKHG5USP25DYNC2H1TOX2
Genes (8): DYNC2H1 KLF7 TOX2 SCAMP5 PLEKHG5 USP25 PPCDC MGAT5
